Paper: PMC8449773
Gene lists read by software from the paper's tables and supplementary files (Rummagene). Names were converted to human gene symbols, whatever the organism studied; row order is not kept.

Column: 10147_2021_Article_2015.nxml--Gene
Caption: associated with hereditary cancer plays a key role in the development of pancreatic cancer [7–**1**]  Relationship between germline variants and pancreatic diseasesBRCA1BRCA2PALB2ATMNBNTP53Breast cancerCentral nervous system tumorOsteosarcomaSoft tissue sarcomaMLH1MSH2MSH6PMS2STK11/LKB1Intraductal papillary mucinous neoplasm Pancreatic cancerAPCCDKN2Amole melanoma syndromeSMAD4/BMPR1APRSS1/SPINK1
Genes (12): ATM NBN APC PMS2 TP53 BRCA1 PALB2 MLH1 CDKN2A MSH6 MSH2 BRCA2
